Paper: PMC6089549 (part 1 of 2)
Gene lists read by software from the paper's tables and supplementary files (Rummagene). Names were converted to human gene symbols, whatever the organism studied; row order is not kept.

Column: oncotarget-09-31045.nxml--Unnamed_0
Caption: cytosolic and nuclear subcellular fractions were isolated from mock and U87-infected cells (6 and **1**)  Top differentially expressed proteins during Delta-24RGD infectionGene nameHIST1H4AH3F3BHIST1H1EHIST1H1BHIST1H2BKERHSHMT2H2AFVSFPQSQRDLPSMD9HDGFTOMM70SNX6A2MLTFNASPAHSGSERPINE1AKAP2SUPT16HPCNARPL23DNAJC8KYNURPN2CNDP2LETM1
Genes (31): SCAF1 MTA1 RRP7A CPSF7 EIF3L EIF3E ARID2 RRBP1 IMP3 MACROH2A1 EIF3F EIF3H SRSF2 H1-5 RPS15 NMT1 SSRP1 PDCD6 RSL24D1 G3BP1 SUPT16H UBTF UTP6 ANXA2 H1-2 NONO RFC2 RACK1 F2 NUP50 ARPC4

Column: oncotarget-09-31045.nxml--Unnamed_4
Genes (28): H1-4 AHSG KYNU NASP H1-5 SUPT16H PSMD9 H2AZ2 SERPINE1 LETM1 RPN2 H4C1 A2M SQOR H2BC12 CNDP2 PCNA LTF PALM2AKAP2 SHMT2 TOMM70 HDGF SNX6 RPL23 DNAJC8 H3-3B SFPQ ERH

Column: oncotarget-09-31045.nxml--PROTEINS_6hpi
Genes (8): H1-2 CSTF3 IL13 CCL5 TGFB3 LTA LIF CXCL12

Column: oncotarget-09-31045-s003.xlsx-Identified_Proteins-Unnamed_3
Caption: To analyze the early proteostasis imbalance induced by Delta-**2**
Genes (1943): CSNK2B CHCHD2 ALDH18A1 PFDN1 COTL1 PIP4K2A SSB LUC7L3 PDE12 FLNC ATP5F1C DHX15 KPNA1 TXNL1 PPM1G SSRP1 RAC1 SGPL1 CYB5R3 CS SURF4 ANP32A RPL27A TRIP10 RAD23A RHOG AP2A2 H4C1 CHMP1B GMPS LGALS3 PABPC1 NNMT HACL2 EFHD2 BIN1 EEF1D TRIO DCPH1 SNX1 GNAI2 GNG12 ASS1 GBA1 PGLS PRKDC MRPL1 RTN4 RTCA ST13 HINT1 BOD1 GNB1 DDX18 UBA2 FEN1 RPS29 AARS1 PGK1 RPS21 RALA BCAP31 CTPS1 NAA16 PCBP1 IGF2BP3 LRRFIP1 SLC16A3 CNN3 MYG1 ATP5MG MGLL ARPC2 SCARB2 USP10 COX5A ABCF2 WDR55 PTPN11 PZP DNAJC3 RBM4 MAGT1 CPA4 VPS35 RAB5A RPS26 DRG1 LONP1 FARSB CLU DNMT1 G3BP1 MICOS13 RPS6 PGRMC2 BCAT1 TOMM34 CDC34 ACAA2 SF3A1 GEMIN5 RELCH PYGB CDC42 RPLP0 SAE1 SMARCA2 UBFD1 FKBP1A SEC23A AFG2A BZW2 NT5E HSPA4 ARHGEF7 PPP2R1A UBXN6 SSBP1 COPG1 RPL24 USP47 ATP5MF-PTCD1 ACO1 TOMM5 CD47 UQCRC1 AP3D1 CLASP1 EMC1 HNRNPM ZSWIM1 GLRX CRK NFKB2 TPP2 AKR1A1 ADD1 LMNB2 RWDD1 PSMB1 AIP ERLIN1 UPF1 POR NFATC2IP MTX2 GORASP2 SH3KBP1 WDR1 ACSL3 CRKL PPM1F RCN2 COL6A3 PSMD7 ACSL4 SRP72 HDDC2 SNRPN RBM28 HSPA4L ASCC1 MCM7 PATJ RPS24 DNAJB1 UBE2C STK26 LMAN1 GOLT1B VCP MYBBP1A SUPT16H HPCAL1 SMARCC1 CIRBP PPIB CARHSP1 EEF1G DCTN2 DCTN3 FKBP8 NUDT5 ACO2 RALY NUCB2 AHSA1 PDCD5 CBR1 EIF4A1 SPARC DYNC1LI1 SNRPB2 LLGL1 SDHA PDIA4 DYNC1LI2 UQCRC2 IRGQ SRSF1 SCAMP3 GET3 TCEAL3 KGD4 EIF2B1 LMNB1 ALB CAPRIN1 PPP4R3A ESD ANP32E MRPL38 NCLN CSDE1 RAB34 CHERP CD2BP2 OSTF1 HNRNPK PSMD4 ANXA5 U2AF1 PSMB6 IDE RPS3 TTC1 KPNA4 ARPC3 MSN SH3GLB1 MYOF ENO1 BUB3 YWHAZ RIMOC1 OGDH BAG3 RDX BET1 CTSB DDT PHPT1 RPL36 DHX29 NSDHL NME1-NME2 FXR1 TUBA4A FLII AK1 TATDN1 ARF5 VCL PGD SRRT GGT7 ZRANB2 NUTF2 ARFIP2 PSMB4 PFKM GYS1 ACAD9 PRRC1 PIN1 CAPN1 MANF A1BG FKBP2 ABHD14A-ACY1 ACTR1A CHD4 MYO18A CPNE2 ETFA EXOSC9 C1QBP NDUFB10 UBE2G2 SNRPD1 FHOD1 C12orf43 SERPINF2 PSMA2 HEXIM1 ASPH NUP54 EIF3C OAT STOML2 GLOD4 CCAR2 RPL23 KPNA2 EIF3F FKBP4 NASP STK38L ZC3HC1 XRN2 UGP2 SLC25A5 CORO1C RAB5IF SNX3 BAG2 MGAT2 EFTUD2 SEC61A1 PFDN4 CA12 MAP1S RPL15 SFPQ RPL22L1 RCC2 MOB1B CALM2 CPNE3 SHMT2 UBA3 DKC1 SRSF4 S100A10 KTN1 SNRPA1 TOR1AIP1 PPIG CAT FLNB NMT1 RHOC SNRNP70 EIF2S2 GTF2F1 GABARAP AKR7A2 ELAC2 EMD IPO7 PDP1 NUP155 PTMS PPP2R5C SLC25A1 NFKB1 COG5 PRDX6 PLOD2 HEBP1 PRDX3 EZR LRPPRC PPID KYNU CUL1 MAPRE1 PSAP TGFB1I1 RPL18 USP15 SAMHD1 EEF1A2 RPL13A RUVBL1 COPS3 NUDT19 PLCB3 EGFR RPS15 DCBLD2 SKIC8 RANGAP1 STT3A SUMO2 CFDP1 EIF3L DDX20 CPNE1 SIN3A IDH3G ZC3H15 UFM1 CAPZA2 DDOST LSM12 ALAD HSPB1 PDCD6IP TNC RPL35A RPA1 MYDGF PSMD14 RPL27 DDX39A UAP1L1 ANXA7 DNM1L FDPS SEPTIN9 MAGEC1 IDH1 TMF1 LMAN2 RPN1 NPTN BRIX1 HNRNPF PSME2 GBE1 WDFY4 ACTG1 IGBP1 TUBG1 RAB1B AKR1C1 RPL38 MTCH2 ZYX VAT1 C4A EXOC4 SEPTIN10 SRP14 PPA1 HMGB3 NACA PIGS GCN1 SPTLC1 DLD HSP90AA1 H6PD STK24 RPL22 TSG101 BID EIF5A P3H3 TUBB6 ABCB5 BTF3 RAD23B MCTS1 CAVIN1 LARP4B SERPINA2 PSMB2 SLC39A7 RPA3 OGT KHSRP ATP6V1B2 GFPT1 MYL9 RPLP1 COPS6 RAB3B NAT10 PPP1CB PSMD1 SSR1 TRMT6 DOCK7 RETSAT SEPTIN7 EEF1A1 PNPO SMC4 PRKAR1A PMM2 BPNT2 TARS1 SUCLG1 CLIC4 TARDBP CDK2 EXOC5 PITRM1 AP1G1 TCERG1 RUVBL2 ARF4 SEC22B UBA5 PRPSAP2 ARPC5L CACYBP SORD HSPB8 DDRGK1 SNX6 RUSF1 APOL2 GTF2F2 RHEB FKBP15 IMPDH2 CA9 FKBP10 XRCC5 EIF2D VPS37A TBC1D4 H2BC12 VAC14 APMAP KARS1 FAM120A PSMG2 FH COX20 HADHB VAPB LSG1 RPS8 SLC16A2 SH2D4A EFL1 RPS11 JMJD6 SNTB2 GDI1 TRIR MATR3 PPP2CB EML1 AIMP2 ACIN1 SERPINB2 SOD2 LMNA KIAA1217 SNRPE TNPO1 SAR1A KRT10 TRMT10C TM9SF3 PURB CD44 ACTN4 NDUFA5 DNM2 MESD NAP1L4 VTN MAP1A SF3B4 TJP1 ILF2 BSG PBK FKBP9 RPL9 STXBP3 EIF5B ARHGEF2 SART3 PAK2 TUBGCP2 ZNF638 HDLBP PRDX5 EIF4B GGH MAP1B DBP ATP5PO YWHAB P3H1 PTMA COMT PSMB7 HK2 UQCRB NUP62 VAPA PBDC1 GNS RCC1 RPS6KA3 REEP5 TECR CTNND1 YARS1 RRAS PNPLA6 PSMD8 ABCF1 SCCPDH ARHGAP1 MRPL47 TXLNA PSMA6 PRPF19 TRMT112 STIM2 EIF3A SRP9 UROD NUCKS1 MRPS9 SYAP1 DNAJA2 TTR RAB6B SEC23B HNRNPA3 SNRPD2 PSMD10 SPAG9 PA2G4 BZW1 YWHAE ANP32B CAD COPG2 TUBA1C TMX3 ELAVL1 TPP1 AKAP12 CCDC124 SNRPG RAB1A CCT3 CAPNS1 CCT7 MCM2 ATAD3A MYL12A UBE2L3 H2AC1 HLA-DRA PPFIBP2 SH3GLB2 PUF60 VPS29 NDRG1 SLC25A3 RO60 CUL4B MPRIP NAA50 CRYZ SRM RHOA HNRNPU ILF3 PRKAA2 TXN NCKAP1 PLEC LSM4 FAM114A1 HSD17B12 NCEH1 KY RRM2 EHD2 BANF1 PDIA3 CTTN PLIN3 CKAP5 DPM1 ARF6 VPS4B LTA4H LRPAP1 MCCC2 SPCS2 FOSL1 SLC16A1 CLPTM1 IDH2 MLEC PRKCA TPI1 PPP1R14B SRSF5 EIF4H POFUT2 MIF DHX36 CPOX FAF2 USP11 P4HA1 KIF5C ARPC4-TTLL3 GALNT2 MTHFD1 RPS19 RPL3 TJP2 GRSF1 AASDHPPT CYRIB PRPSAP1 RPL10A ARPC5 PNN SRSF7 TPBG DPP3 EIF3E P4HA2 WASHC5 RPL4 PSMD6 AGL NPM1 RAB3GAP2 REXO2 PSMD11 RAB7A SART1 MMS19 DCTN6 BLVRA TFPI2 CORO1B CSRP1 TRAP1 UHRF1 SEC62 PIR ETFB DPYSL3 HMBS AHCY TBCD YIPF6 ARL3 USP39 ANKHD1 UBA52 TPT1 SGTA TSNAX THRAP3 PDHB PSMD13 TXNDC5 SCP2 AP2A1 VAMP3 RPL11 IARS1 CIAO2B TFRC TOMM40 PPIH SMCHD1 RPS25 UCHL1 CDH13 H1-5 ALG5 AK4 DDX17 ATOX1 FUBP3 DPYSL2 VARS1 OXCT1 SRSF6 RSU1 WASL ERP29 ATP5F1D LSM14A PREP NUCB1 HK1 NAPA COPZ1 CDK4 EHD4 PPP4R2 NAA15 SCRN1 PSMD9 QRICH1 OLA1 M6PR PMPCB NOSIP CSNK2A2 PSAT1 CLTC CLN6 EIF2B4 RCN1 HSPE1 UBE2D3 TRIM28 CANX EIF2AK2 PNP DUT ARPC1B USP14 HMGB1 MDH1 SHOC1 RBMX OPTN MRPL44 ATP5PD MFF PRAF2 SACM1L PDCD6 AMPD2 PXN ATP2A2 GDI2 MCM6 PARK7 PLOD1 SERPINB8 TRADD DDX42 RPL35 NQO1 GOLGA5 RPL6 RPL14 PSMA1 FASN CCT4 HYPK CKAP4 TMED10 GSN VPS45 COPB2 DUSP3 ALDH9A1 DHX9 MARCKS LETM1 DARS1 DTYMK DBNL HSPA9 PEA15 EEF1E1 NIT2 MTHFD2 PDXK METTL2B XPO1 LMF2 RASA1 CCDC6 DERL2 NUDT1 METTL26 ESYT1 ITGA3 NIBAN1 PFAS GLRX3 TAF15 DCTPP1 SH3BGRL3 HSD17B10 APPL1 LEO1 ECPAS RAP1A SMARCE1 PURA C12orf57 SDHB HMGN2 RPS15A USO1 STK39 RPL37A AGPAT1 H2AZ2 SLC1A5 ACTR3 STON2 IARS2 ACLY HSPA8 RAB14 AFG3L2 CAND1 GRPEL1 CHMP3 COLGALT1 CALD1 G6PD ACP1 EEF1B2 RBM39 CCT5 GSK3A HMGA2 HEXB PITPNA CARS2 LCLAT1 HSPD1 YARS2 MPI GOSR2 CSTF3 BICD2 MRPL4 RAN LAP3 WARS1 RBM12 CD63 LPCAT1 TMEM205 S100A6 TCAF1 ETF1 RPS28 UBE2V2 AP2B1 TAOK3 HUWE1 NT5C EIF2B2 SSR4 LUC7L2 RPS23 RIC8A PSMA5 ILK PFN1 GBF1 ELOB TRA2A KCTD12 RAB27B RPS12 AFP PTBP1 OGA DFFA RBM15 COPS2 TM9SF2 COG1 PC EXOSC4 NT5DC1 DYNLT3 RAB10 CSPG4 ITIH2 CFL2 NANS DNM3 BRK1 HSDL2 PPP2R5D HSPH1 FAM50A HARS1 UQCRH SNX9 NEDD8 ANXA4 EXOSC10 SNRPD3 GPX1 G3BP2 ATP5PB FAU DCUN1D1 SLIRP RPL7 PFDN5 EPRS1 LRP1 CUL4A ANXA1 RPLP2 NUDT21 GANAB PEDS1-UBE2V1 EIF3J MAP2K1 PPFIA1 NONO ARHGDIA ADPRS HDHD2 PMVK WBP11 OSTC PRPF40A WDR11 DPY30 UBE2L6 CD59 FADD TMA7 PABPC4 POFUT1 VMP1 SRP19 IFI30 SMS RDH11 DDX5 PRDX1 SKP1 SEC23IP RTCB PAFAH1B2 SCYL1 GPS1 GALC SF3A3 PELO PSMC6 ADRM1 PTGES2 MYO1C NTPCR CAPZA1 HINT2 PFKL RTF2 DLST TSN DDX19A SQSTM1 UFC1 CSE1L TMX2 DHFR VPS4A PSMD12 PSMC3 PTPA CBX3 DAZAP1 HNRNPAB CYCS CNP PMPCA ALDOA GOLPH3 CYFIP1 PTRH2 YWHAQ UGGT1 CARS1 GAPDH TAPBPL PFDN6 ACTC1 ACOT9 PGM2 VBP1 TMED9 ADH5 STAMBP RBM3 PEBP1 PTPN1 FLNA PPP1CA MAP2K3 ATP13A1 RNF114 DLG1 MAPK1 SMC1A CZIB MAT2B RPL31 ARF3 RPS3A ATP5F1A PTPN12 ADSS2 CCT8 SF1 USP7 TYMS SEPTIN11 ANKFY1 RIOX2 ATL3 MRPL58 HLA-B EIF4G1 DYNLL1 HDDC3 TRIM25 PTRHD1 CCAR1 TMED2 DDX46 DDX3X APOA1 TIMM44 SFXN1 PPIF RBM26 NT5DC2 EIF4A3 DDB1 TARS2 PFDN2 RNPEP CRTAP FAH SPTAN1 P4HB SDCBP TMED7 RBBP7 TMEM43 GALE KRT2 SLC25A6 XPOT COPS8 EIF2S3 VPS33A NPLOC4 SLC25A12 GSK3B CYC1 ATP5F1B ARCN1 TOMM70 MPV17 ECE1 PRMT1 S100A13 RPL12 ARL8B AK2 MRRF EIF3H MSH5 DDB2 LSM5 HNRNPH2 PSME1 UPF2 PCYOX1 SUPT6H ADI1 C1orf122 NDUFA13 CDV3 TKT RNF113A PAFAH1B3 API5 STK10 AKR1B1 NT5C2 CLPTM1L PHB2 STIP1 S100A11 ITGA2 EIF3M UGDH PTGFRN EIF2S1 DIS3 SMAD3 DCXR SEC13 UBE2N DYNC1H1 KCMF1 DYNLRB1 APEH THOP1 CDC123 EEF2 HMGB2 UQCRFS1 QSOX2 TBCB HMOX1 CIAPIN1 ATP6V1F CTSD TDP1 TENT4B GIGYF2 OR5AC2 HNRNPA0 MRPL17 HDAC2 RNASEH2A CHCHD3 HADHA SEPHS1 AP2M1 COASY XPNPEP1 VPS16 BCCIP COG7 GFM1 ABCE1 CMPK1 TWF2 PRRC2C CAMK2D RPS18 RPL19 SRP54 SEC61B WASF2 RECQL CAPN2 ME2 CFL1 PPFIBP1 RPS20 HBB DCTN1 CLPP TXNDC12 AKAP8 UNC45A UBXN1 VDAC1 HNRNPR ABCF3 RFK RPS2 BLVRB NIPSNAP2 SRP68 ERGIC3 GAK GSPT1 GSTK1 NUB1 RBBP4 SEL1L COL6A1 RACK1 FGF2 HSP90AB1 RPL17 GLB1 ACTR2 MAN1A1 RPS4X LTN1 HSP90B1 TMOD3 PLS3 PSMB5 NCAPD2 NIPSNAP1 DERL1 CHORDC1 PPT1 ITGA5 CAPG H3-3B UBE2M FAM3C ECH1 PROCR EIF3I FBL DLAT TOMM22 CNBP CETN2 CALU RPS9 IDH3A NDUFAF2 SNX5 TTC4 NDUFV2 GPAT3 PHB1 ACBD3 IQGAP1 TIAL1 LDHB TRIP12 UAP1 PIGK PGAM1 PSMA3 SF3B3 DENR ALDH1B1 UBAP2L SMU1 HDGF SH3BGRL RAP1GDS1 MAP2K2 TRA2B BOLA2 RPS13 AFDN ASMTL RPL13 RPE SET ADSL SYNJ2BP-COX16 PDLIM5 TBCE PCBP3 EMC7 HAT1 ERP44 PRPS2 ACADVL POLR2C DNAJB6 SPR GMFB APOH STMN1 LGALS1 DNAJC8 NKRF NPEPPS GC RRM1 MYO9B HADH TMEM109 RPL36A-HNRNPH2 RPL34 DIAPH1 DNPEP SNX12 PRKCI FERMT2 ERC1 PRPF31 CHP1 PSMD5 HACD3 PSMA4 ADPGK B3GAT3 ALDOC LARP1 NSFL1C MAPRE2 ENO2 MRPL50 PDIA6 LTF ARL1 SLC2A1 VIM RPL23A SEC24C ZNF706 PPP1R7 PKM ATP2B4 OCIAD2 HSD17B11 LIN7C LSM8 FUBP1 DPP7 SH3GL1 EPB41L2 MAT2A SF3A2 SEC63 ARHGEF1 EIF1AX NPM3 LYPLA1 ACTN1 RPS17 MCM5 HNRNPH1 GSTM2 RPL29 PCBP2 TXNRD1 EDF1 SERPINH1 ATP5ME RAB5C MAPKAPK3 ART4 APRT PCNA PLP2 CD2AP PRKACA CYP1B1 MXRA7 CPSF6 EWSR1 MAGED2 DIDO1 TNIK TPRKB GMPPA PHGDH RPS14 PRDX2 TPD52L2 EIF1 CAVIN3 MTOR ATG3 MMGT1 TOR1A ARPP19 HDAC1 ATP1B3 ATP6V1A MBNL1 SPTBN1 TALDO1 PAIP2 A2M MACF1 TNPO3 MAGOHB LYAR COPA CLPX DNAJC2 ATXN2L EIF3G UBA6 NARS1 ITGB1 TCP1 AP1M1 CDC37 ATP1A1 LZIC RPN2 RANBP1 CLTA DNAJA1 HNRNPH3 ITGAV PSMC4 RAB2A RPL32 DDX21 AUP1 GART NPC2 MOCS3 ZNF207 AHNAK PRMT5 MMUT SMAP2 CLINT1 PES1 GSTP1 SLC26A5 CSNK1A1L MCM3 PAPSS1 PRKRA DNAJC7 CCDC25 RPS10 ARL2 EHBP1L1 COPE UBA1 CAV1 GOT1 CTNNA2 PARP1 PGM1 PDLIM7 BCAS2 UQCRQ VPS26A PGRMC1 CAST CCDC47 NRBP1 NSF IMPA1 H1-4 SF3B6 OGFR IGF2R COX4I1 DNAJC9 IPO9 ABHD10 GADD45GIP1 RPS5 SPCS1 GNL1 NUP50 TTLL12 SUN2 PSMC2 MTPN TGFBI CRABP2 MTRR SEC31A UCHL3 LARS1 DCTD NUP107 NUCLEOLIN MAPK3 BAX MICALL1 PPIA CNDP2 TIPRL PAICS RPL26 HM13 COPB1 HNRNPUL1 EIF4E XRCC6 MEAK7 KNG1 UBQLN1 STAT1 FKBP3 CALR LDHA PITPNB GRHPR PCYT1A ASNS FSCN1 RPS27A MGST1 ATP6V1C1 SF3B2 MTX1 SAFB MRPL13 ACAT1 PDXDC1 TBCA HSPA1B RBM8A CCT2 SNX24 LAMA2 RPL18A AHSG MDH2 MYH9 TCEA1 MLPH HPRT1 CSNK2A1 RBM14 CCDC51 PLPBP PDLIM1 MCM4 SLC3A2 KIF5B FABP5 FIS1 RER1 SERPINE1 FAM162A AIFM1 CEP43 TFG TUBB3 NDRG3 FBLN1 RPRD1B RUFY1 OPA1 RPS16 CNN2 UCK2 UFD1 SERPINB1 PEPD ACTR10 TPM4 ROCK2 DSP CCT6A ADK NOLC1 MOGS FTL LRRC59 EIF4A2 GULP1 GNL3 MT-CO2 IMMT TCOF1 CPSF7 PRXL2A CELF1 CLCC1 SRSF2 EPHX1 ATIC RAC2 UBTF HBA1 UBXN4 SERPINC1 NUBP2 HNRNPA2B1 NAGK EIF3D YBX1 AK3 ACOT7 RELL1 CNOT12 TM9SF4 MVP RTRAF CUL2 RPL30 RAB3GAP1 PRPS1 TUBA1A AP3B1 SEC11A U2AF2 LASP1 TIMM50 MRPL53 PPME1 GOPC STRAP GNAI3 P4HTM DYNC1I2 MTDH VN1R5 PCNP EIF6 MIX23 TXNDC17 FDXR PALM2AKAP2 RPS7 RRAD NUMB OXSR1 EHD1 ENAH TIGAR RNH1 PSMC1 HSPBP1 GFPT2 SAMM50 OCIAD1 JPT1 LRRC40 IFIT5 CLIC1 CSTB AHCYL1 GNB2 TRIP13 DNAJA3 S100A16 DST AP2S1 NUDCD2 PREB PTGES3 PIN4 PRPF8 RAB5B TLN1 LYPLA2 SMAD4 SUB1 RPL28 GSS VDAC2 MAP4 UACA CLUH HCFC1 COPS4 ALCAM H2BC11 CMAS TSPO ARFGAP1 KANK2 CLIP2 SERBP1 HNRNPC SCO1 UMPS NRDC PSMB3 GRB2 YBX3 DSTN GPI PRDX4 RCN3 PLOD3 SND1 TUBB4B INF2 TK1 HMGA1 MRTO4 GSTO1 SRPRA SRI LIMA1 FTH1 SNU13 IPO5 IFI16 TBC1D13 STRBP GLG1 PSMD3 CHMP1A GFM2 NAMPT AAR2 SQOR ESYT2 DEK ANXA2 NIBAN2 PDAP1 TMX1 NSUN2 HYOU1 RBM25 CDH2 GALNS FUS YWHAG LGALS3BP AHNAK2 CBX5 SLC12A4 HNRNPA1 SYNCRIP GALK1 MYO1B SRSF3 GSTZ1 TOM1L2 SUCLG2 ACAT2 PFKP DAG1 ATP6V1H HIBCH CAPZB RPL8 STK4 DDX6 GOT2 MTA2 PSME3 FMR1 NCDN EIF4G2 PFN2 MYL6B RPL7A SNRNP200 SEC24A RPS27 UFL1 SRRM1 ERO1A BLMH GPD2 CERS2 ECHS1 SUMF2 PSMD2 PCMT1 PRKAG1 UBE2O MAPKAPK2 APEX1 KPNB1 ZMPSTE24 HECTD3 BAG6 AIMP1 MED15 MYL6 MYOM3 NRP1 RRBP1 RPL37 ILKAP MGST3 ALYREF ERGIC1 IPO4 PYGL HLA-A GLUD1 DNM1 CAMK1 RPL5 DEGS1 NUP88 PIGT POLD1 ARFGEF1 RTN3 PPP2CA RPL10 ATP5IF1 YKT6 SF3B1 CALB2 PEF1 ALDH1A3 TPM1 CYB5B TOP1 DNAJB11 CWC27 LAMP1 HSPA5 METAP2 EIF3K HNRNPDL PRKCSH SAR1B CAP1 ATP5MC2 SERF2 EIF3B TAGLN2 CTSC SDF4 ANXA6 PSMA7 CTNNBL1 SLC39A14 USP5 ARL6IP5 UBE3C PRKAR2A TWF1 HNRNPD CISD1 STXBP1 NAP1L1 DOHH TMOD2 ERH VAT1L EIF5 FARSA HTRA1 LAMP2 TUBB HLA-DRB4 RAB35 CISD2 ETHE1 KHDRBS1 ANXA11 COPS7A SERPINB6 CDK5 ELP2 LIMS4 PACSIN2 RARS1 CBFB OTUB1 ATG16L1 DDX1 NUDC IAH1 PLAA CHMP4B MPST TUFM CHMP7 SLC30A1 OSBPL9 RAB8A HBS1L PPP2R2A RAB11B F2 DBT TGM2 RPL21 ABHD11 AACS GLS CD151 STAU1 TMED5 MSH2 RPSA DDX24 PSMC5

Column: oncotarget-09-31045-s003.xlsx-Filtered_Quantified_Proteins-Gene_names
Caption: To analyze the early proteostasis imbalance induced by Delta-**2**
Genes (818): HSP90AB1 HNRNPUL1 EIF4A2 PXN FASN IDH1 PRDX5 DYNC1I2 RPL31 CCT5 DDOST FUBP3 GPX1 RUVBL1 HSPA5 ALYREF RTN3 EIF2S1 OLA1 CHMP1A U2AF1 EIF5 CORO1C PLOD1 PLOD2 EIF4G1 SRSF7 SRSF6 PDCD5 RPS5 TMX1 MIF ADSL RPS21 SET MYOF GSS SQSTM1 CD2AP PPT1 PTGFRN RPS4X LIMS4 LMNA RPL32 SEC31A WDR1 DDB1 PSMA1 UBA6 ALCAM XRN2 RPL28 ACTG1 PSMC5 TMOD3 MESD PARP1 PSME1 PALM2AKAP2 ANXA4 PDIA6 FBL HEXB CCT8 EFTUD2 CFL1 CYRIB UGDH FARSA HSPD1 HNRNPA3 VBP1 HINT1 PPM1G FUS TOMM34 CCDC124 NME1-NME2 HPCAL1 S100A13 SH3BGRL3 RPS7 DDT SLC16A1 GOT2 NOLC1 PTBP1 FSCN1 CSE1L GBE1 KIF5B IDH3A MYG1 TXNDC17 PABPC4 EHD2 HARS1 CAPN2 PSMC4 ATXN2L BCAP31 HBA1 TMED2 CANX RTCB XRCC6 PDIA4 PSMC3 DYNC1H1 ACTN1 ATP5PO H4C1 AKR1C1 RPL6 DENR RPS15 CAVIN1 EIF3H RPS16 SRSF1 PSMD1 LETM1 DUT ATAD3A EEF1B2 HLA-A ATP5PB PNPO FKBP4 MAT2A ATP1A1 PSMA3 AHCY DNAJC8 EIF2S3 PPP2R2A UCHL1 MCM2 ADH5 EIF3G STAU1 HADHB RPS27A CS IQGAP1 GPI RFK COPA EIF6 PPP4R2 ERP44 TXNDC5 TUBB3 PSMD11 SRP68 TGM2 BLMH FKBP10 RPL18A SUMO2 BRK1 KARS1 BCAS2 GSPT1 LONP1 CYB5R3 ALDOC PSMD5 MCM6 ECHS1 DPYSL2 PAICS PCBP2 FKBP3 OGDH ALB WBP11 ACTR2 ACLY LASP1 ARHGDIA CAPZB ANP32B YWHAE ANXA1 EPB41L2 YBX3 ILF2 GSN PHB1 KTN1 RPS11 RPL13 HDLBP PSMB7 PRDX6 TNC ACTR3 TLN1 PGLS GSTO1 DYNC1LI1 DBP LGALS3 EFHD2 UFC1 DCTN1 AKR7A2 HNRNPK CALD1 GRB2 PLS3 CSNK2B KHSRP CTSD EIF5B HNRNPD RRBP1 RPL23 NDRG1 HK1 RPLP2 CHORDC1 PSMC2 STT3A TUBG1 NUDC LAP3 PPP2R1A MRPL38 PSMB1 NUTF2 EHD1 ACSL4 RAB10 NQO1 SLC25A3 ATP5F1B PSMD6 RPLP0 EZR LMAN2 RPL21 SNRNP200 PYGB DNAJB1 COPB2 ERGIC1 TALDO1 PSMD9 LYPLA2 ATL3 RBBP4 EEF1D NEDD8 TNPO1 PKM IPO5 TPT1 TMEM43 SSBP1 TFRC DHX9 CHMP4B HMGA1 RARS1 DSTN PGM1 SMS TRA2B RNPEP RPL29 PHB2 ALDOA EWSR1 POFUT1 RCN1 NPEPPS EIF3I TAGLN2 ACTN4 ATIC SEPTIN7 CD44 KPNB1 ERH DNM2 TXNL1 FLNB SH3GL1 RACK1 SEPTIN9 H1-5 TMED10 MAPRE1 BZW1 PITPNB CBX3 DAZAP1 NACA MAP4 DDX5 HSPA9 ITGB1 HNRNPAB SEC23A ACO1 ARPC4-TTLL3 RPL15 HSPE1 HNRNPDL SEPTIN11 SNRPD3 PRDX1 NPLOC4 STRAP FUBP1 MAP1A GFPT2 FH RAB5C RPL10 SRSF3 EIF3L ELOB SRRT CFL2 ANP32A RPS3A ARCN1 USP7 AIMP1 FEN1 UQCRC1 EIF3K CTTN AHSA1 HSP90AA1 PTMS RPL34 DLST GNAI2 NASP RPS6KA3 USP5 RPS20 PIN4 SUB1 YWHAQ IARS1 HTRA1 HK2 CKAP5 AK2 LRRC59 ATP6V1A HADH TXNRD1 EPRS1 RPS8 RPL7A MSN CRYZ RPL17 FXR1 ZYX EEF1G INF2 UCHL3 BSG HNRNPA2B1 PTPN11 PRKACA ANXA2 TOMM70 STMN1 RPL27A CCT3 TBCA TM9SF4 DPYSL3 SF3B1 CA9 RPL23A XRCC5 AMPD2 VDAC2 PGAM1 TUBB HNRNPM PNP STIP1 CAST OPA1 S100A10 CLCC1 RPS28 CCT4 RPL9 PPIB RPS13 ST13 GLRX3 CYCS PFKM HNRNPH1 HBB TFPI2 PA2G4 MDH1 RUVBL2 U2AF2 VAPA NANS PFAS CHMP1B PPIA PRKCA RPL4 RPS10 KYNU CSTB ADSS2 HNRNPA0 MAP2K1 NUDT21 VCL OAT HSPA1B EDF1 HSPA4 AFP PABPC1 DNAJB11 HNRNPH3 TCP1 RPL24 YBX1 ARF3 NPTN SND1 DNAJA1 NUDT5 LGALS1 IGF2R ITGA3 ENO2 NUCLEOLIN SNX6 HMGN2 ILF3 HSPA8 EIF3A NARS1 ABCF2 SRP54 TUBA4A PSMB6 SHMT2 SSRP1 PSMC6 IMMT HDGF CAPRIN1 RPS15A S100A6 CAP1 CBR1 HMGB1 PGD SOD2 CTSB S100A11 EIF3F PFKL RPL22L1 TPP1 VPS35 CARS1 SNRNP70 CLIC4 TPD52L2 ANXA5 DDX39A RPL35 PEBP1 YWHAB ATP5F1A NUCB2 SERPINE1 EIF3B MYH9 CLINT1 EIF3C ECE1 PUF60 RPL18 MYO1C SUCLG1 CCT6A ARPC2 CALU RPS25 PDIA3 PLEC BOLA2 NSUN2 CCT2 ASS1 DYNC1LI2 LDHB COPB1 RPL26 VDAC1 H3-3B TXN EIF4H P4HB UBE2M DYNLL1 ABCE1 ASPH SPTBN1 OTUB1 CPOX RPS19 PDAP1 PSMA7 CPNE3 TARS1 MYL6 TKT SPTAN1 RPL36 XPNPEP1 LMNB2 TRIM28 CAD CHP1 RRM1 RTRAF ACOT7 ATP2A2 FTH1 SSB ETFB PSMD14 PPA1 SH3BGRL HYOU1 CKAP4 TMED9 SERPINB2 RAD23B ALDH1A3 KHDRBS1 SYNCRIP GLRX EMC1 DLD CNBP CAPG GMFB TXNDC12 COPG1 PRPF19 STAT1 ADPRS PSMA2 SLC3A2 PPM1F TPI1 MAGOHB TECR OCIAD1 ERO1A TXLNA DCTN2 CCT7 PFN1 RAB7A RPS2 TWF2 VIM TWF1 PCMT1 USO1 HNRNPF PDCD6 CSDE1 LRPPRC NONO EIF2AK2 PPIF PSMC1 CDV3 SF1 PCBP1 DNAJA2 VARS1 PTGES3 SUPT6H SERPINH1 TSN PHGDH RPL36A-HNRNPH2 SERBP1 DDX1 YARS1 DARS1 ERP29 MCM4 PSAT1 HNRNPC RPS23 RPL11 RPS6 TPM4 A2M CNDP2 RBBP7 RANGAP1 VCP MCM7 PRKAR1A AHNAK2 GSTK1 HSPB1 LMAN1 ESD HNRNPA1 TRAP1 HNRNPU ARPC5L CDC37 ANXA6 HDHD2 HSPH1 MDH2 ATP1B3 SLIRP CAPZA1 PRKCSH G6PD LRP1 MVP PTMA CLIC1 RECQL GART GLOD4 CISD1 ARHGEF1 TMA7 PSMD10 NSFL1C UBE2L3 MTPN CPA4 ZRANB2 RAN PFKP LUC7L2 RPSA H2AZ2 SRP9 FAM162A CRABP2 SYAP1 RPN2 LARS1 UQCRC2 HMGB2 H1-4 TUBB6 DDX17 SCRN1 ARL3 SKP1 ARPC3 AK4 NPM1 EIF3D RPL14 MTHFD1 VAT1 VPS4B PDLIM7 TJP2 UQCRQ GDI2 UBXN1 SUPT16H AP3D1 CACYBP P4HA2 TUFM TARDBP CAVIN3 GLUD1 GMPS P4HA1 COL6A3 UBA1 RANBP1 EPHX1 CLTC RPS14 RPS18 PSMD7 PRDX2 RPL12 SEC22B TUBB4B RPS3 CDC42 IMPDH2 RCC2 PPFIBP1 COX4I1 PRKDC SLC25A5 NAP1L1 CSNK2A1 EIF4A1 FLNA PSMD2 MAP1B RRAD EIF5A PDLIM1 SFPQ DTYMK EIF4B GET3 MANF PDCD6IP RPL35A LDHA FLII EEF2 PDXK ARL6IP5 BTF3 EIF2S2 AHNAK G3BP1 MOGS CAPNS1 SF3B2 RPL27 PSMA5 HADHA HSP90B1 AKR1B1 DIS3 RPN1 SRSF5 ZNF207 RPL3 GRPEL1 APEX1 PLIN3 SQOR CD59 PSMD3 RPS29 RPS12 ENO1 COTL1 RPS17 RPS26 DNM1L NAMPT C1QBP BLVRB LTF RPL7 H2BC12 FLNC RPS24 REEP5 CMPK1 SNRPN RPL13A HSPA4L RPL38 PARK7 RCC1 CAND1 AHSG KCTD12 CDK5 EIF1AX RPL8 SNRPD2 AARS1 RPL5 CAV1 DDX3X YWHAZ RDX PCNA HNRNPR RPS9 PSMD13 ALDH18A1 MOB1B ATP5PD PRDX3 TAF15 RPL10A RPS27 MYL12A GANAB RPL19 CALR

Column: oncotarget-09-31045-s003.xlsx-6hpi_vs_mock-Gene_names
Caption: To analyze the early proteostasis imbalance induced by Delta-**2**
Genes (27): SNX6 SCRN1 SFPQ A2M CYRIB RRAD DYNLL1 CTSB AHSG PSMD9 NASP H1-4 ZYX HDGF ERH SNRPD3 SHMT2 H1-5 LTF TRA2B SQOR TOMM70 H4C1 H2BC12 SERPINE1 H2AZ2 H3-3B

Column: oncotarget-09-31045-s003.xlsx-10hpi_vs_mock-Gene_names
Caption: To analyze the early proteostasis imbalance induced by Delta-**2**
Genes (34): PCNA H2BC12 PSMD9 IMMT VDAC1 CNDP2 PALM2AKAP2 MIF NAP1L1 CLCC1 SUPT16H RPL7 H1-4 A2M CYRIB DBP SHMT2 PLEC H4C1 DNAJC8 MYL6 NASP LETM1 RPN2 RPL23 SERPINE1 HDGF TNC SNRPD2 NUCB2 KYNU H3-3B DYNLL1 H1-5
